Paper: PMC8709863
Source: Rummagene, which extracts columns of genes from supplementary tables. Genes are given as human symbols even where the study used another organism, and not in the table's order.

Column: 41598_2021_Article_3031.nxml--Locus
Caption: To evaluate the changes in the expression of DRD**1**  The primer sequences of DRD1-DRD5 and β-actinβ-ActinDRD1DRD2DRD3DRD4DRD5
Genes (5): DRD4, DRD1, DRD2, DRD5, DRD3
